Paper: PMC9119357
Gene lists read by software from the paper's tables and supplementary files (Rummagene). Names were converted to human gene symbols, whatever the organism studied; row order is not kept.

Column: CAM4-11-2145-s008.docx-0-Table_S3_The_univariate_analysis_of_the_differentially_expressed_genes
Caption: TABLE S3  Click here for additional data file
Genes (32): DNAJC5G, PYDC1, IGLON5, MSC, DCAF12L2, SBK3, FCGR1A, CRISP2, MYCN, NR0B1, FCER1G, CACNA1B, KRT17, WDR87, MMP3, KCNH2, FCGR3A, FMN2, CLDN6, SERPINB5, ANKRD33, FLNC, KLHL4, FGF11, KISS1R, CD7, ZNF488, P2RY4, SLC22A12, MYH6, PNMA3, FBXW10
